Gene lists read by software from the paper's tables and supplementary files (Rummagene). Names were converted to human gene symbols, whatever the organism studied; row order is not kept.

Genes (8): C12orf57, C5, C3, C7, C2, C4A, C6, C9
Column: 10-1055-s-0043-1771522.nxml--No
Caption: in the speech camp at Mahamuni Monastery, Tachileik Province, Eastern Shan State, Myanmar ( **Table 2**)  Demographic characteristics and perceptual assessment in children with CLPC1C2C3C4C5C6C7C8C9C10

Paper: PMC10556330
